Source: Rummagene, which extracts columns of genes from supplementary tables. Genes are given as human symbols even where the study used another organism, and not in the table's order.

Genes (24): FOXA2 ABCC4 PMEPA1 UBD TMEM45A CA8 DDX25 C1S CXCL5 EDAR HSD11B2 ERLN PADI3 SERPINB7 MSLN MXRA5 MTNR1A FSTL3 C4A FBXL16 LRRC55 CALML3 AJAP1 ENPP6
Column: mmc5.xlsx-24h_-_CFpi_vs_COPDpi-ensembl_gene_id; mmc5.xlsx-24h_-_CFpi_vs_COPDpi-hgnc_symbol

Genes (191): SERPINA1 MUC5B PILRA ACOT1 ABCC4 LYNX1 ADAMTSL5 GCNT3 SOCS3 CALML3 IL33 COL24A1 WFDC6 SH2D1B ZNF853 NID2 AQP5 TMEM139 KIT SAA4 TGM2 NDP PIK3AP1 CFI LANCL3 CDKN2A TMEM47 TMEM45A LOXL2 ENTPD1 EDA2R SELL DAPK1 GRAMD2A SAA2 ERLN STATH B4GALNT4 SRRM3 PLXND1 SLC28A3 C6 ANKRD36C GPX3 UBD SERPINA3 SYCP2 TLX1 PAPSS2 SLC4A4 SH3GL3 RHOF EDAR ATP7B CHI3L1 MAL DAPL1 HSD11B1 TNFSF14 UGT1A10 ENPP6 PDZK1IP1 EPDR1 SFRP1 BPI SPOCK2 DDX25 FOXE1 ARHGAP6 FAM20C UNC79 LRP12 CD37 TMEM63C CORO6 GSTA2 NOS2 HNMT TRIM55 LYPD5 LRRC55 PNMA2 PALM2AKAP2 SALL4 SLC39A8 KIF21A CYP26A1 SLC26A9 VWCE HKDC1 TCN1 FADS2 PLPPR3 HSD11B2 CD14 CRACD ABI3BP SAA1 EXOC3L4 FBXL16 SLC26A4 KRT13 CYRIA TLR4 S100A7 CD7 HOXB3 STC1 SLC23A1 SLC15A3 CXCL5 GALNT14 MUC13 BEST4 PLA2G3 CFB DEPTOR SAA2-SAA4 SLC5A1 ST3GAL4 BCL2L15 MSLN SPMIP8 C4A DNM1 CA8 PNPLA3 HEPACAM2 CLDN22 CCNI2 CXCL8 KCNMA1 C1S KLRG2 KRT78 LIF CLDN10 TMPRSS11E MIA GSTM1 ECM1 TNFAIP2 SLC13A2 SUSD2 KDR DPYSL2 FMO3 HLA-F FAM20A LRAT HLA-DPA1 ZNF648 TNIP3 POU5F1 RSPH10B TNFRSF10C FEZ1 IRX4 CDC42EP1 ZFP57 CAPN13 CDC25B GALNT6 PIP PHACTR3 HLA-DOA HOPX NPIPB9 PGGHG EDIL3 LAG3 OTUD1 RARRES1 PRODH ZNF382 KDELR3 ACY3 SGSM1 C4B MAOB LCN2 LOC102723553 JAK3 CCL2 HSD17B13 SHISAL1 SULT1A3 GJA4 FRMD4A TNNT3 CYP2A6
Column: mmc5.xlsx-48h_-_CFpi_vs_CTLpi-ensembl_gene_id

Genes (190): LCN2 DAPK1 PALM2AKAP2 SOCS3 ATP7B PLA2G3 TGM2 EPDR1 CD7 CD14 PDZK1IP1 RARRES1 TNFSF14 TNIP3 PNMA2 HEPACAM2 PAPSS2 KRT78 PHACTR3 ABCC4 OTUD1 KCNMA1 B4GALNT4 PIP EDIL3 PGGHG CD37 SHISAL1 HOPX SLC26A9 UGT1A10 JAK3 MAL SPMIP8 POU5F1 MUC13 COL24A1 NOS2 CXCL5 BPI FRMD4A C4A SLC4A4 LRP12 SLC23A1 SELL TMPRSS11E TLR4 ACOT1 GJA4 HOXB3 HLA-DOA CLDN22 ABI3BP CDKN2A SFRP1 TRIM55 GALNT14 EDAR SAA2-SAA4 TNFRSF10C TMEM63C FAM20C LOXL2 NID2 UNC79 CHI3L1 C1S CRACD CYRIA GCNT3 SERPINA3 C6 BEST4 DDX25 SLC26A4 HNMT CALML3 ZNF382 HLA-DPA1 TMEM139 STC1 PNPLA3 SH3GL3 GRAMD2A CAPN13 FOXE1 STATH CYP26A1 ST3GAL4 ENPP6 ECM1 TLX1 EXOC3L4 EDA2R MSLN SGSM1 FADS2 RSPH10B MIA C4B CFB TMEM45A ANKRD36C BCL2L15 PRODH GALNT6 ERLN GPX3 NDP RHOF MUC5B ZFP57 FBXL16 CDC42EP1 ARHGAP6 DNM1 KLRG2 HSD11B2 FEZ1 WFDC6 TMEM47 ZNF853 KIF21A PLXND1 SAA4 GSTM1 LYNX1 SAA2 CLDN10 SERPINA1 VWCE SLC39A8 DEPTOR SALL4 UBD TNNT3 HSD11B1 MAOB KDELR3 ADAMTSL5 GSTA2 LRRC55 SYCP2 SLC28A3 SLC5A1 LYPD5 CDC25B ZNF648 SULT1A3 ENTPD1 LAG3 AQP5 TNFAIP2 FAM20A SH2D1B LANCL3 DAPL1 CORO6 SLC13A2 CFI PILRA SRRM3 ACY3 FMO3 DPYSL2 SAA1 LIF CXCL8 TCN1 HLA-F CCL2 S100A7 SPOCK2 PIK3AP1 HSD17B13 KRT13 SUSD2 IL33 PLPPR3 HKDC1 LRAT IRX4 NPIPB9 KDR KIT CA8 SLC15A3 CCNI2 CYP2A6
Column: mmc5.xlsx-48h_-_CFpi_vs_CTLpi-hgnc_symbol

Genes (60): DNM1 SLURP2 TMEM45A KDELR3 IRF7 SAA2 HP ACOT1 CNTNAP2 MAL NDP MUC5B SAA2-SAA4 PAPSS2 SOCS2 TPM1 CCNI2 SERPINA3 COL1A2 SAA4 ACY3 COL4A2 ESPL1 EPDR1 COL4A1 SGSM1 PLCB2 TAGLN INHBA LIF FN1 CRLF1 CHI3L1 TGM2 CLDN10 HSD11B1 AKAP12 SH2D1B SLC26A4 HOPX SAA1 SEMA7A ADAM19 IL17C C4A FEZ1 MUC13 RARRES1 MMP10 CSF3 PDGFB CSF2 C4B CDKN2A ADH1C MIA POU5F1 KDR CXCL5 TNFAIP2
Column: mmc5.xlsx-48h_-_COPDpi_vs_CTLpi-ensembl_gene_id; mmc5.xlsx-48h_-_COPDpi_vs_CTLpi-hgnc_symbol

Genes (14): MSLN HSD11B2 PDGFB CLDN22 EDAR ENPP6 LOC102723553 SFXN2 FSTL3 CDKN2C CSF2 PYGO1 CALML3 MMP10
Column: mmc5.xlsx-48h_-_CFpi_vs_COPDpi-ensembl_gene_id

Genes (13): MSLN PDGFB FSTL3 HSD11B2 PYGO1 MMP10 SFXN2 ENPP6 EDAR CDKN2C CSF2 CLDN22 CALML3
Column: mmc5.xlsx-48h_-_CFpi_vs_COPDpi-hgnc_symbol

Genes (234): MMP9 SAA2-SAA4 ANXA9 CAPN14 HIVEP2 KCNJ5 DKK1 APOBEC3A UCN2 WNT7A SLC13A2 LANCL3 SIAH3 AMIGO2 FBN1 PLAUR SERPINA1 DNAJB13 TRIM55 CDKL4 TCN1 BARD1 EVI2A GRHL3 DLC1 SPMIP8 GPX3 PROM1 CCNL1 CD7 RAMP1 TNFAIP3 HLA-DPA1 H2BC15 TUFT1 EDAR EMP3 CAV1 ICOSLG CSPG4 SNCA FER1L6 PGLYRP3 PER3 CPE GLYATL2 HOPX IL2RG SULF2 BPIFA1 SLC5A1 CA8 CAVIN1 STATH NPIPA5 GRM5 NR4A1 GALNT5 ZNF157 DMBT1 SLC16A9 CHRNA7 MUC5B ANO1 AMIGO3 PRSS27 TMEM63C MMP13 IL23A RNF150 IQCN EDN1 KRT5 USH1G ERLN GET1-SH3BGR PHACTR3 ACADL CLDN10 TAGLN THSD1 F5 ANKRD33B MYH3 TMEM47 TGFB2 IGFL1 NOS2 RASL11A BMP2 P3H2 KIT CEACAM5 PKP1 ACOT1 NR4A3 BPI THBS1 IGSF10 TIMP3 ABCC4 TDRD5 TMPRSS11D FBXL16 SCEL MUC13 PCDH9 JUN C6 SACK1C CYP27A1 DDX25 LAMA3 HNF1A ADAMTS9 LYNX1 RGS1 MB21D2 HOXB2 AJAP1 CD14 MSLN USP31 CHST1 TNFRSF10C ARSI FOXE1 ZBTB10 GSTM1 GRAMD2A MIA KRT13 GADD45B GCNT3 GPRC5A BMP6 PTHLH FAM181A ZGLP1 IRX4 ABTB2 SAA2 KCNMA1 RTKN2 SRRM3 NRXN3 LCAT LRP12 KDELR3 BICC1 SH2D1B MXD1 SHISAL1 FPGT-TNNI3K SLC26A9 PSAPL1 FOXA2 PER1 LRRC3 FOLR1 TMEM45A MYO16 ADAMTSL4 ATF3 ACHE C4A DSC3 ADAMTSL5 TMEM88 DNAJC12 CLCA4 CLU ARHGAP20 OLFM2 CCDC8 INHBA GMNC NOCT DAAM2 FRMD6 F3 ADAMTSL3 SCPEP1 ALOX15B FSTL3 ECM1 IGFBP6 DAPK1 C4B BDKRB2 HGD UPK3BL1 PMEPA1 CYP7B1 SAA1 ACKR3 FMO3 CPEB2 NR1D1 CRYBG2 TGM2 SIX3 CLDN23 MMP28 HLA-DOA JMJD7-PLA2G4B LATS2 ZBED2 EPDR1 NID2 COL8A1 TMPRSS11A SLC26A4 FAM89A GLI2 SERPINB3 TYW1B TNNT3 ZNF177 FAM20C AQP5 MALL LTF CALML3 MARCHF4 COL5A3 SAA4 PMAIP1 TMPRSS11E HSD11B2 CLDN22 RGS7BP PBX3 SERPINB13
Column: mmc5.xlsx-72h_-_CFpi_vs_CTLpi_infected-ensembl_gene_id; mmc5.xlsx-72h_-_CFpi_vs_CTLpi_infected-hgnc_symbol

Genes (67): IL36G GRAMD2A C4A C4B ZNF177 ZBTB10 ATF3 EPDR1 MIA DUSP5 SLC26A4 RAD51AP1 CIP2A TRIM55 SERPINB9 MARCHF4 SERPINB3 CCDC68 PMF1-BGLAP TCN1 SLIT2 SAA1 CHST1 IL2RG PHACTR3 CPEB2 PMAIP1 IGSF10 ARL5B PCDHA12 STX19 SH2D1B TAGLN ESPL1 DNAJB13 SKA3 TNFRSF10C USH1G AQP5 RAB6B ECM1 ICOSLG TMPRSS11E CYP27A1 MAL SIX3 TNFAIP3 AMIGO3 GRM5 BARD1 PILRA HIVEP2 EDN2 IL23A SERPINB7 TNNT3 TMPRSS11D CENPP GADD45B HOPX VCPKMT P3H2 ANKRD33B EDN1 ANO1 DDIAS MYH3
Column: mmc5.xlsx-72h_COPDpi_vs_CTLpi-ensembl_gene_id

Genes (68): MYH3 TAGLN TNFRSF10C PHACTR3 DDIAS BORCS8-MEF2B MARCHF4 GRAMD2A ZNF177 AMIGO3 RAD51AP1 IL36G EDN1 PILRA SERPINB7 ECM1 PCDHA12 SIX3 C4B ESPL1 SH2D1B CYP27A1 GADD45B MAL GRM5 TRIM55 BARD1 IL2RG ANKRD33B IGSF10 PMF1-BGLAP EPDR1 SKA3 STX19 TMPRSS11E CCDC68 P3H2 MIA USH1G TCN1 ARL5B SLC26A4 CIP2A ZBTB10 SERPINB3 PMAIP1 SERPINB9 SLIT2 C4A DUSP5 DNAJB13 CHST1 TNNT3 CENPP ATF3 HOPX ANO1 HIVEP2 TMPRSS11D ICOSLG IL23A SAA1 RAB6B CPEB2 TNFAIP3 EDN2 VCPKMT AQP5
Column: mmc5.xlsx-72h_COPDpi_vs_CTLpi-hgnc_symbol

Genes (7): CLDN22 GSTM1 FBXL16 HSD11B2 MSLN CALML3 EDAR
Column: mmc5.xlsx-72h_-_CFpi_vs_COPDpi-ensembl_gene_id; mmc5.xlsx-72h_-_CFpi_vs_COPDpi-hgnc_symbol

Genes (45): BCL3 SEMA7A NR6A1 CLDN4 SPHK1 EDN1 TAGLN UFD1 CDR2 TMEM265 C2orf69 DIAPH1 JUN ARMC2 ZFP36 LIF IER5 ACY1 NR4A1 CCN1 DUSP5 TICAM1 NFKBIE MMP13 MAFF IRAK2 RAP2B AMIGO2 RAB24 EZH1 MYL9 SOCS3 TNFRSF12A CPNE3 DYNLT5 ZKSCAN1 C2CD4B KLF4 HES1 GDF15 MAP9 KLF2 DUSP6 AEN TRAPPC14
Column: mmc6.xlsx-COPD_vs_CTL_72h-hgnc_symbol

Genes (125): SMKR1 SLC25A25 CPEB2 KLF2 RPS6KA4 RAB35 CREBBP TICAM1 ARMC2 TAGLN IFT25 EGR2 CIMIP2B PMAIP1 GADD45B UBA6 DUSP5 ACTG1 NFKBIA TMEM107 BMAL1 YRDC ZC3H4 SPRY1 CSRNP1 TRIO ZFP36 LATS2 HES1 CLXN IRAK2 PIM3 NFKB2 STEAP4 RELB LIF OVOL1 MCL1 LDLR PPP1R15A DTWD2 HIVEP2 LGALSL CCNL1 SRF LETM1 ST14 CXCL16 FAM229B DCP1A ZNF532 TSPAN14 BRD4 MAFF IER2 AEN FOSB PLAUR GABARAP NFKBIZ RAB28 CDR2 CASKIN2 NFKBIE RNF39 CCN1 EGR1 MIDN SOX9 STX1A JUN IER3 RAP2B VAV2 MKS1 ATF3 SYVN1 NAV2 KLF6 BBS2 TMBIM1 JAG1 DIPK2A CD68 ZFP36L2 JUNB PVR TNFRSF12A DUSP6 CXCL2 SLC12A4 SNAI2 DUSP8 NMT1 IFNGR2 BCL3 SERTAD2 SOCS3 GDF15 VASN PCF11 DYNLT5 EDN1 C2orf69 IRF1 B9D1 BRD2 CSF1 RAB8B TENT5A HES4 EHD1 TLNRD1 NR6A1 ACTB SH2B3 PIH1D2 KLF4 TRIB1 BHLHE40 TNFAIP3 IER5 PER1 NR4A1 RHBDF2
Column: mmc6.xlsx-CF_vs_CTL_72h-hgnc_symbol

Genes (391): MGLL SLC28A3 APBA2 HRNR BCL2L15 SERPINA1 CCDC190 PLAU SERHL2 GDF15 SLC26A4 PRSS27 CD36 SLC26A9 TNFRSF13C RARRES1 CSF3 FRMD3 HK2 CCNA1 DOC2A KRT78 KNL1 KCNN4 HERC6 EREG DDX25 CA9 CYP4X1 ZFP82 RND2 ADAMTS13 SLC16A11 SLC34A2 SLC34A3 TM4SF1 DDR2 TF DMBT1 TMEM47 ENTPD1 SPRR1A SLIT2 OTUD1 SH2D1B TMPRSS11E HSD17B2 TGM2 ANKRD36C HBEGF SLC6A20 PIP LOXL2 VGLL1 GALNT14 PAPSS2 SAA4 CRNN SEMA6A TIMP1 DDIAS CILP FAM20A FAM3B NOS2 LYPD1 UGT1A10 SOCS2 LRRN1 HNMT C4B DNM1 MARCHF4 MUC5B TLX1 LYPD2 APOBR CXCL1 C2CD4B PHACTR1 CDCA7 OLFM4 C4A TFPI2 NCOA7 SUSD2 BCL3 SLC22A16 IL1R1 PADI2 PECAM1 IKZF1 NR5A2 KRT13 HTRA1 MTNR1A SLC5A1 TNFAIP2 IL12A GOLGA6L10 DMRT2 PLAT SCN4B KLRG2 GLYATL2 SPMIP8 C3 NCBP2L TMEM45A ITGAM C2 HOPX ZNF853 TTK SAA2 P2RX6 RNASE7 TNFSF14 ZMYND15 HIF3A CP GATA3 REEP2 WFDC6 SERPINB2 DEPDC1B LURAP1 CCL2 AHNAK2 CD14 MSLN C6 EDAR NRP1 VASN SLC7A5 S1PR3 SERPINB13 BDNF LRP12 CCDC80 IFITM2 DEPTOR PAMR1 PXDN ZFP57 UBD CATSPERB STATH CDC25B PDGFD MUC5AC NPIPB9 C14orf132 GPRC5B IL33 CFB SHISA9 FOSB RSPH10B CNGA3 CAPN14 CDH11 PCDHGA6 MUC21 SERPINA3 RPRM VMO1 CPE ADM2 FTCDNL1 CHRNA7 CALML3 HCAR1 NDC80 NYAP1 SRRM3 RNF207 SLC39A8 PRRT1 KCTD14 KDR LYNX1 NPAS1 FOXA2 CLMP KCNE4 SLC4A4 ARHGAP6 RHBDL1 CLDN10 MCTP1 CLEC7A MESP1 C1S POU5F1 LCN2 SAA2-SAA4 ADAMTS1 PLXND1 LAG3 SERPINB3 CAPN8 PTCHD4 TMEM198 CA8 ENPP6 DPY19L2 TMEM139 PTGES SPRR3 PSPN IFITM3 LDHD IL17C SSUH2 TYW1B TRIM55 TNIP3 GAL3ST2 PLA2G3 ADH6 TK1 RNF225 SGO1 KCNAB2 DPYSL2 CXCL2 ASB2 RIPOR3 STC1 MAL BPI COL18A1 FXYD5 ADAMTSL4 ITGB2 CAPN13 ERLN CSF1 SLURP2 RASA3 SPOCK2 C2CD4A JCAD ST3GAL4 RASA4 CCL20 FMO3 KMO SERPINE2 HSD11B2 GJA4 DAPL1 SLC22A4 MYBL2 OSCAR B4GALNT4 RNF224 SCEL PGGHG KIF21A BCL2A1 TNNT3 ANO3 TMEM121 SALL4 NDP LYZ FOLR1 CCN1 ECM1 CXCL3 CXCL5 SPRY1 ICAM1 KY RND1 RRM2 KIF26B CHST2 NGB SLC23A1 FOXE1 TMEM63C CDT1 TCN1 GOLGA8A KCNMA1 CXCL17 MIA AKAP12 CDKN2A ECM2 RGS1 C1R BMP6 ABCB11 IL32 PRKAR2B RCOR2 S100A7 MARCHF10 PLPPR3 PILRB GRIK2 EXOC3L4 HLA-F PAQR4 JAK3 CCNI2 PILRA MAOB DOCK11 IL18BP KCNJ15 OR2I1 CCNJL KLHL29 CYP4Z1 BATF CRCT1 OLFM2 CKB BPIFB1 TNFRSF6B CDC42EP1 SAA1 CFAP210 FRMD4A B3GALNT1 C1QTNF6 CD7 GINS1 DIO1 HTR2B P2RY6 CSGALNACT1 SFRP1 ABI3BP EFNB2 CR1L TACR1 BRINP1 STXBP6 TNNT1 DAPK1 CBX2 HSD17B13 HOXB2 VWCE CORO6 SLIT3 IGF2 PANX2 GPR37 CFI RGL3 LRRC55 PLK2 CLDN22 GSTA2 SV2C TBX19 IRX4 ADRB1 SOCS3 GCNT3 BEST4 IL6 CXCL8 SLC35F2 RHCE GABRE TYMS ADAMTSL5 PHACTR3 SELL SLC13A2 ABCC4 SH3GL3 MB PRUNE2 XRCC2 SLC16A12 CA12 SPDEF CDC6 IRX6 MAN1A1 BPIFA1
Column: mmc7.xlsx-24h_CF_vs_CTL-ensembl_gene_id

Genes (393): MSLN CA12 EDAR SLC7A5 C1QTNF6 NOS2 CDC6 MAOB BATF AHNAK2 PRKAR2B CCNA1 TMEM47 C14orf132 SLC4A4 EREG GJA4 CRNN SLC16A12 BPIFB1 CCL2 NCOA7 CDC25B SLC34A2 SERPINB2 SUSD2 LAG3 ADAMTSL5 SLIT2 NR5A2 PLXND1 BPIFA1 KIF21A DPY19L2 PTCHD4 TNFSF14 CSF3 NYAP1 PECAM1 PADI2 FXYD5 CFAP210 CBX2 DNM1 CXCL5 EXOC3L4 SLC22A16 SLC35F2 SLIT3 SHISA9 RCOR2 TACR1 FOLR1 VASN PLPPR3 C4B SCN4B RSPH10B RND1 RASA3 OSCAR OR2I1 DMBT1 MTNR1A RNASE7 PRSS27 CFI CNGA3 SLC16A11 VWCE CXCL1 IKZF1 TFPI2 TMEM121 C4A SPRY1 KY GCNT3 CCDC190 RGS1 PHACTR1 IL18BP B4GALNT4 CSF1 SH2D1B SELL SAA4 GATA3 MAL DOCK11 C2CD4B MUC5AC SLC13A2 PILRA RHCE MIA LDHD CA9 SGO1 MUC5B DPYSL2 GRIK2 SPRR3 SLURP2 FOXA2 MARCHF10 TIMP1 SLC5A1 ABCC4 STC1 MESP1 IRX6 FAM20A ERLN HIF3A KMO KLRG2 SEMA6A IGF2 ZNF853 HCAR1 CR1L CRCT1 LYZ STXBP6 LYPD2 RGL3 RNF224 IL6 ABI3BP SCEL IFITM2 PIP ADH6 MUC21 PTGES HTRA1 AKAP12 SPRR1A CYP4Z1 COL18A1 ASB2 CLDN10 FTCDNL1 ZMYND15 P2RY6 CFB TMPRSS11E IL33 KCTD14 NGB CAPN13 PCDHGA6 RHBDL1 KDR CXCL3 C2CD4A CATSPERB LYPD1 CCNI2 TRIM55 ECM1 LOXL2 SLC26A9 SV2C C2 UGT1A10 GOLGA8A NPIPB9 KNL1 HOPX S1PR3 IL32 TLX1 ZFP82 CSGALNACT1 GALNT14 RASA4 CLEC7A DEPTOR APOBR BCL2A1 HLA-F PAMR1 DDR2 KCNJ15 GLYATL2 CCL20 SERPINA3 DMRT2 IL12A CLMP FRMD4A TTK CCNJL SPOCK2 PILRB MB CDH11 KCNE4 DAPL1 DDIAS APBA2 DEPDC1B SLC22A4 CDKN2A SERPINB13 MGLL TNIP3 HSD17B13 HOXB2 SLC34A3 STATH SOCS3 LRP12 BRINP1 TNFAIP2 IFITM3 CHST2 JCAD TMEM45A PSPN DIO1 RARRES1 OTUD1 NPAS1 FOXE1 ADAMTSL4 KCNAB2 SLC23A1 FMO3 HNMT ADAMTS1 HRNR BDNF C6 RPRM SLC26A4 HERC6 FRMD3 SALL4 CA8 FOSB LURAP1 SFRP1 HSD17B2 PLK2 SERPINA1 GAL3ST2 TM4SF1 GPR37 CALML3 PLA2G3 TNFRSF6B SLC39A8 NCBP2L HK2 C1R OLFM2 CAPN8 BCL3 LRRC55 GDF15 TNFRSF13C VMO1 TF ARHGAP6 CD14 IRX4 PGGHG IL17C PAPSS2 TK1 RNF207 PDGFD GABRE KRT13 CILP ECM2 CXCL17 SRRM3 ENTPD1 XRCC2 TMEM198 SAA2-SAA4 ANKRD36C CLDN22 CDC42EP1 PXDN DOC2A TNNT3 MARCHF4 SPMIP8 BEST4 SLC6A20 KLHL29 CAPN14 NDC80 ADAMTS13 GPRC5B P2RX6 ITGB2 SOCS2 JAK3 BCL2L15 CDT1 SH3GL3 TGM2 PHACTR3 SERPINB3 DAPK1 SSUH2 CCN1 PLAU EFNB2 PRUNE2 TNNT1 CP ADRB1 C1S TMEM63C TYMS CDCA7 NRP1 KCNMA1 ENPP6 CKB UBD SERPINE2 TMEM139 C3 VGLL1 RNF225 RIPOR3 ICAM1 MYBL2 REEP2 WFDC6 CTAGE8 FAM3B RRM2 TYW1B CYP4X1 ABCB11 CPE ZFP57 BPI CXCL8 SPDEF ANO3 PAQR4 PANX2 PLAT LRRN1 CXCL2 DDX25 HBEGF BMP6 MAN1A1 LYNX1 KRT78 IL1R1 POU5F1 SULT1A4 CD36 RND2 ADM2 S100A7 ITGAM NDP SLC28A3 CCDC80 KCNN4 MCTP1 OLFM4 CHRNA7 PRRT1 GOLGA6L10 HTR2B ST3GAL4 CORO6 GSTA2 CD7 B3GALNT1 GINS1 TCN1 TBX19 KIF26B SAA1 SERHL2 LCN2 SAA2 HSD11B2
Column: mmc7.xlsx-24h_CF_vs_CTL-hgnc_symbol

Genes (105): SERHL2 TNFRSF13C BOC SPRY1 SLIT2 NOS2 SLC13A2 RARRES1 IRF7 TNNT1 SERPINA3 TMEM204 CXCL3 LCOR ZFP57 RTN4RL2 HSD17B13 TGM2 PILRB TNIP3 TNFAIP2 ZMYND15 LY6G5B C2CD4A SHISA9 CELSR3 C4B GALM KCNMA1 RND2 SLC23A1 GBP1 C1S CR1L CHST1 BHLHA15 ADH1C STAT1 C2CD4B TMEM213 CYP4F3 IL32 TAGLN LDLR REEP2 GPR37 DEFB1 FAM3B ATP12A VASH1 KIF26B ABCA12 SLC16A11 KCNJ15 DOC2B ANXA3 AKAP12 IL18BP COL4A2 ECM2 THBS1 SOCS3 NGB SAA4 TMPRSS11E ADAMTS1 KRT15 MCAM HK2 CXCL2 SAA1 SERPINB3 PARP9 EDN1 HERC6 CAPN14 KCNE3 GPRASP1 POU5F1 IL33R IL6 CFB CCL20 IGF2 PLAT C4A KDR SMAD9 PTHLH STC1 MIA TNFRSF12A ACAT2 SOCS1 CCL2 IFITM3 KLF2 LAT ZNF853 PLCB2 C14orf132 LOXL2 CDKN2A TMEM265 HMGCS1
Column: mmc7.xlsx-24h_COPD_vs_CTL-ensembl_gene_id

Genes (106): SAA1 KDR TMPRSS11E IL6 LDLR SULT1A4 SLC23A1 CCL20 GBP1 CXCL2 KCNE3 CDKN2A ZFP57 SAA4 CR1L EDN1 BHLHA15 REEP2 IGF2 GPRASP1 FAM3B NOS2 IL32 NGB PLCB2 SOCS1 SERPINA3 C4B TNIP3 SOCS3 LCOR TGM2 TNNT1 HSD17B13 PARP9 HMGCS1 SERHL2 SERPINB3 CCL2 TAGLN MCAM VASH1 IFITM3 MIA CHST1 ADH1C KCNMA1 SMAD9 SPRY1 TMEM204 ACAT2 PLAT ZNF853 GALM TMEM213 PTHLH TNFRSF12A KCNJ15 STC1 ABCA12 RTN4RL2 C1S TMEM265 SLC16A11 KLF2 POU5F1 DEFB1 RND2 PILRB IL18BP LAT TNFAIP2 DOC2B C2CD4A CFB THBS1 CYP4F3 ZMYND15 CXCL3 TNFRSF13C GPR37 BOC LOXL2 ECM2 SLC13A2 COL4A2 KRT15 CAPN14 RARRES1 LY6G5B AKAP12 IRF7 CELSR3 C4A SHISA9 HK2 C14orf132 ATP12A C2CD4B STAT1 ANXA3 KIF26B IL33R HERC6 ADAMTS1 SLIT2
Column: mmc7.xlsx-24h_COPD_vs_CTL-hgnc_symbol

Genes (28): DOCK11 TMEM45A C4A CALML3 FAM86B1 CA8 DNAJC12 THBS1 TMEM213 PAMR1 NPIPB9 P2RX6 PDE8B GUCY1B1 CELSR3 TLL1 CPE HSD11B2 ACE DDX25 FAM181A APBA2 ABCC4 SLC5A1 ENPP6 PADI3 MSLN MTNR1A
Column: mmc7.xlsx-24_CF_vs_COPD-ensembl_gene_id; mmc7.xlsx-24_CF_vs_COPD-hgnc_symbol

Genes (220): HBEGF TMEM139 TNFSF14 CYP4Z1 CDC25B TMEM45A OTUD1 FMO3 LIMD2 CA8 ABCC4 KCNN3 MAL EFNB2 MTNR1A VWCE CXCL14 NCOA7 SLC1A3 CDKN2A HOPX SERPINB13 TMEM47 KLRG2 CYP2A6 MDK CFI CSGALNACT1 KCTD14 SAA2 LRRC55 ZMYND15 AQP5 KCNE4 ENPP6 C4B EREG STXBP6 C4A ITGAM MUC5B SERPINA1 PHACTR3 CHI3L1 PRODH TNFAIP2 LIF FOXE1 TIMP1 BMP6 PLPPR3 FOXA2 HRNR CAPN13 TCN1 LRRN1 SPRY1 C1R ST3GAL4 CAPN14 BPI KDR GRIP2 GALNT14 P2RY6 CYRIA BICC1 MUCL1 EXOC3L4 CCNJL SAA2-SAA4 DPYSL2 SSUH2 SFRP1 OLFM4 CDC42EP1 NDP CALML3 VMO1 MUC13 HSD17B13 SULF2 STC1 SAA1 CSF1 RSPH10B HLA-F GPR37 MIA ITGA1 CYP4X1 SPMIP8 DAPL1 CXCL5 SLC23A1 SPOCK2 TACR1 ERLN PDE8B HLA-DPA1 SLC5A1 IL6 ZFP57 BCL2L15 CRCT1 CD7 NEU4 DMBT1 C3 RCAN2 PNPLA3 SLCO1B3 TNFRSF10C IL32 P3H2 ZNF853 MARCHF4 MSLN TMPRSS11E ECM1 CP HNMT DDR2 CCL2 BEST4 C6 SLC4A4 FBXL16 SLIT3 SERPINA3 COL24A1 KDELR3 GDF9 ESPL1 NPIPB9 LAG3 SPNS3 TNNT1 DAPK1 PIK3AP1 ADH7 SUSD2 SH2D1B HSD11B2 BPIFA1 PLA2G3 IRX4 HSD11B1 PSAPL1 CFB ADAMTSL5 TGM2 ICAM1 SOCS3 HOXB2 SRRM3 DCLK1 SLC16A12 ACY3 SLC34A2 GALNT6 SLC26A4 GATA3 C2CD4A OR2I1 TRIM55 GCNT3 DEFB1 STATH SAA4 ASB2 HP MAOB FAM20A SPRR3 PAPSS2 EFNA5 TMEM63C KMO SHISAL1 KLF2 NOS2 ACOT1 DDX25 PILRA PDK4 FOLR1 PECAM1 KRT13 LCN2 EDIL3 RARRES1 CSF3 SOX9 FEZ1 PIP UBD FOS P2RX6 EPDR1 SLCO2A1 FHIT LYNX1 JCAD SERPINB7 GSTA2 SERPINB11 EGR1 NPR2 BATF CXCL8 AJAP1 CCL20 GDF15 DPP4 S100A7 SLC26A9 PLAT DNM1 C1S
Column: mmc7.xlsx-48h_CF_vs_CTL-ensembl_gene_id; mmc7.xlsx-48h_CF_vs_CTL-hgnc_symbol

Genes (29): GDF15 PLCB2 SAA1 TGM2 SERPINA3 SEMA7A EPDR1 C4A CDKN2A PILRA KDR P2RY6 MUC5B FBLN7 B3GALNT1 DMBT1 CCL5 C4B BATF PILRB LIF SOCS3 ESPL1 MAL IRF7 THEMIS2 FAM53A RARRES1 HP
Column: mmc7.xlsx-48h_COPD_vs_CTL-ensembl_gene_id; mmc7.xlsx-48h_COPD_vs_CTL-hgnc_symbol

Genes (26): CD7 HSD11B2 SLC4A7 CENPP MOGAT2 CA8 CALML3 ASB2 DPYSL2 LRRC55 MSLN TMEM45A ABCC4 SPOCK2 P2RX6 ARHGAP33 FSTL3 SERPINB13 PADI3 SERPINB7 MTNR1A CSF1 STC1 SSUH2 NPR2 CPE
Column: mmc7.xlsx-48h_CF_vs_BPCO-ensembl_gene_id; mmc7.xlsx-48h_CF_vs_BPCO-hgnc_symbol

Genes (274): CSF3 OR2I1 SHROOM1 MAL HNMT SUSD2 TM4SF1 FRMD4A KLF2 SFRP1 CCN1 TNFRSF6B SERHL2 DUSP5 LRP12 C3 LRRC74B GLYATL2 CXCL5 NKD1 TMEM63C ABCB11 ECM1 KCNE4 EXOC3L4 PXDN PSAPL1 AJAP1 C4B FBXL16 CCL2 NR4A1 IL33 CFB DDR2 FADS2 BMP6 SGPP1 ZNF382 RARRES1 CLDN10 SLC2A6 CD7 S100A7 EVI2A SOCS3 GRIP2 NCOA7 VMO1 IFITM1 TMEM139 C1S C2CD4B SLC13A2 PILRA EFNB2 SLC52A3 SAA2-SAA4 HLA-DOB NOS2 FEZ1 C6 IL1R1 FAM20A SPOCK2 DMBT1 C2 FAM181A KCNN4 KCTD14 EDA2R CP RASAL1 EGR2 SPNS3 FMO3 PRODH GSTA2 SLCO3A1 SEMA3B ST3GAL4 LRAT GALNT14 SPMIP8 APOBR PRRT1 IFITM2 CHDH DAPL1 CDKN2A SPRY4 TGM2 SAA4 GDF9 MESP1 GDF15 GALNT6 FOLR1 SALL4 NPIPB6 DEFB1 TACR1 PLAT CA8 BHLHA15 TEAD2 ACOT1 HLA-DPA1 SERPINE2 SLC4A4 STXBP6 CCNJL P2RY6 KCNMA1 SLC28A3 EDAR ABI3BP SERPINA1 EGR1 HSD11B1 ACY3 DDX25 DNAJC12 MUC5AC HTR3A RHOF TMPRSS11E MDK LIF RASA3 UBD HLA-F PLK2 LYNX1 PTGS1 MCTP1 C4A TIMP1 RNASE7 SLC16A4 MTNR1A KCNJ15 SLC6A20 SPRY1 SEC14L5 MIA IRX6 ABCC4 TRIM69 HTR2B ICAM1 CXCL3 UGT1A10 CXCL8 CCNI2 C2CD4A EGR3 CORO6 SLC26A4 IRX4 CYP2A6 ERLN BCL3 ADM2 SLURP2 TMEM45A RCAN2 SLC34A2 MAN1C1 KDR RASD1 MSLN LYZ KMO TNFRSF10C OSMR PLA2G3 SH2D1B PAG1 JAK3 MSMB LYPD2 CAV1 FPGT-TNNI3K DPYSL2 IFITM3 ZFP57 KRT78 STATH C1R MARCHF4 PHACTR3 NLRC5 RGS1 CFI SAA2 CAPN13 SLC23A1 MAOB HK2 PADI2 SCD CA12 ACTBL2 KDELR3 MMP9 CHRNA7 FOXA2 IL6 CLDN9 KIF7 SAA1 DNM1 LAG3 STC1 ENPP6 WFDC6 MUC13 BDNF TLR4 PGF BPIFA1 BATF BRINP1 OR7C1 LTF MUC5B TNNT3 TMEM47 PDZK1IP1 RET SH3GL3 HBEGF ANXA9 HSD17B13 CDC42EP1 ZNF853 TNFAIP2 SH3TC1 DAPK1 RSPH10B ITGAM LCN2 LRRN1 CXCL2 LIMD2 VASN ALDOB BICC1 HSD11B2 CEACAM6 LRRC55 PNPLA3 CCNA1 SLCO2A1 TYW1B PDE8B TNIP3 GATA3 ASB9 POU5F1 HOPX NDP TCN1 CD34 CHI3L1 BEST4 TRIM55 SLC5A1 CSF1 SERPINA3 ABCC3 KIF21A CDC25B
Column: mmc7.xlsx-72h_CF_vs_CTL-ensembl_gene_id; mmc7.xlsx-72h_CF_vs_CTL-hgnc_symbol

Genes (94): MAOB SAA2-SAA4 PILRA P2RY6 RASD1 HSD17B13 TNFAIP2 SLIT2 CSF1 IRF7 CSF3 DOC2B MUC5B TNFRSF6B ABCA12 NPIPB6 FPGT-TNNI3K C4A MMP10 MDK HP LRAT SERPINA3 MMP13 IGFL1 STXBP6 TRIM69 TMEM265 TMEM204 TMEM45A TAGLN COL4A1 CHST1 LIF KDR HSD11B1 KLF2 FN1 CENPE SLC2A6 EGR3 DMBT1 C4B BHLHA15 SLC5A1 ANKRD18B SPMIP8 CALML3 EPDR1 CCL2 SERPINE2 NCOA7 C2CD4B DAPL1 KRT75 GDF15 CIMAP1C GSTM1 COL4A2 CDKN2A RARRES1 CFB SOCS2 PLA2G3 ELOVL6 TGM2 SEMA7A THEMIS2 MIA SAA1 CLDN10 CAPN13 CALD1 GRIP2 SPRY4 NKD1 GLIPR1 MAP2K6 RASAL1 SAA2 SERPINA1 CEACAM6 ACTBL2 IL32 SLC26A4 SLURP2 SOCS3 ZNF853 C2CD4A FADS2 ABI3BP ZNF85 FOXI1 DEFB1
Column: mmc7.xlsx-72h_COPD_vs_CTL-ensembl_gene_id; mmc7.xlsx-72h_COPD_vs_CTL-hgnc_symbol

Genes (11): PMEPA1 MMP9 CDKN2C CPE EDAR TAGLN MMP13 CALML3 MSLN CXCL14 DDX25
Column: mmc7.xlsx-72h_CF_vs_COPD-ensembl_gene_id; mmc7.xlsx-72h_CF_vs_COPD-hgnc_symbol

Genes (86): RBPMS MISP COG1 SLC38A10 MAGT1 GALNT7 MIA HNMT RAP1B KLHL35 SCPEP1 LGALS7B STRA6 TNFAIP2 HTRA1 RARRES1 DMBT1 CTSB STT3A ADH7 C1orf122 SAA1 ABCC4 CAPN5 MDK KIF21A CLDN3 MRPS21 ALDH1L2 CFAP300 MPHOSPH8 DENND2D SLC34A2 CA8 RIMOC1 LRRC49 PDIA5 CYBA SERPINA3 HSD11B2 OCLN LMAN1 KEAP1 CLU ACTA1 SLC30A7 SERPINB13 GALNT6 SLC12A2 RCC1 ACBD3 PPIB TMEM245 IFT27 TGM2 USP6NL C4B_2 ATP9A FNDC3A CYP27A1 SPCS1 ARMCX3 UBD CFB MFSD1 ICAM1 STXBP6 CP SNCA SLC35C1 WFDC2 CHMP2A MAP3K5 SERPINA1 B3GNT3 ERO1A C3 CFI MRPS12 ARHGEF10L GLUL IFI30 SEC24D ST6GAL1 SLC5A1 ASPH
Column: mmc8.xlsx-CF_vs_CFTL-Genes

Paper: PMC11914195 (part 2 of 2)
